Source: Rummagene, which extracts columns of genes from supplementary tables. Genes are given as human symbols even where the study used another organism, and not in the table's order.

Genes (96): ABCA9 ACTA2 ADCY6 ADD3 AKAP12 ARHGEF10 ASPA ATP6V0A4 BACH2 C1QTNF7 C2orf68 CAMK1 CD248 CGNL1 CHP2 CHPT1 CMYA5 COBL CRY2 CYB5R3 CYP27A1 DACT1 DLG2 DNAL1 EBF1 EIF4E3 EPHX1 ESRRG FAM117A FARP1 FBP1 FBXO32 FCGBP FERMT2 FGFBP2 FIBIN FILIP1 FXYD1 GPC6 GYPC IGDCC4 IGFBP5 IRS1 ISLR ITGBL1 KBTBD6 KRT77 LEP LEPR LMO4 LONRF2 LSP1 LVRN MAP1B MUC20 MYOCD NFIB NPY1R NR3C2 NTN4 OLFML3 PHYHD1 PIK3R1 PLIN1 PMP22 PPARG PPARGC1A PPP1R14A PPP1R1B PSD3 RAI14 RBPMS2 RDH5 RNF150 RUNX1T1 SDC2 SERPINA12 SHC2 SLITRK6 SPRY2 SSC5D SYNE1 TACC1 TCF7L1 TCF7L2 TG TGFBR3 TSPAN8 ZBTB16 ZBTB20 ZFPM2 ZNF385D ZNF419 ZNF423 ZNF652 ZNF766
Column: Table_1.xlsx-DEMGs-DEMGs_based_on_GSE73894_GSE107143_and_GSE30999

Genes (56): ABCA12 ACOX3 AEN ANXA9 ATP6V1G1 BIRC5 BZW1 CHIC2 CPEB2 CPEB4 CSNK1E CXCL13 DNAJC5 ELL2 ELOVL7 FAM43A GRHL1 HAS3 HPSE JMY KCTD4 KLHDC7B KPNA2 LRRC20 MAP7 MELK MFHAS1 MICALL1 MND1 MON1A MRAP2 MYO1B N4BP1 NDRG4 NOD2 NUDT22 PLAT PRKCQ RSAD2 SACK1A SERPINA3 SHCBP1 SLC23A2 SORCS2 SUSD1 TGFA TLE3 TMEM51 TMEM79 TNIP3 TRIM62 UHRF1 VNN1 WDR77 WWTR1 ZFAND3
Column: Table_1.xlsx-DEMGs-Unnamed_1

Genes (12): BACH2 CBX7 DLG2 IGDCC4 KCNK5 KCNN4 LSP1 LYPD6B PLAG1 SORBS2 SORL1 TOP6BL
Column: Table_1.xlsx-DEMGs-Unnamed_2

Genes (39): AIM2 APOL1 AURKA CARD6 CDC42EP1 CDH3 CST7 CXCL17 CYTIP ERP27 ETHE1 EXOC3 GNA15 GPR15LG IFI6 IL1B IL1RN KCNJ15 KRT6A LYN MFHAS1 MYO1E NFE2L3 PI3 PLAC8 RAB27A RTP4 S100A8 S100A9 SBNO2 SLC5A6 SOX7 STAT1 TMPRSS4 TYMP UBE2L6 WNT5A WWTR1 XDH
Column: Table_1.xlsx-DEMGs-Unnamed_3

Genes (1182): AADAT AAGAB AASDH ABAT ABCA12 ABCA9 ABCC10 ABCF1 ABHD10 ABL1 ABLIM1 ABR ACACA ACAP1 ACOX1 ACOX3 ACSS1 ACSS2 ACTA2 ACTG2 ADAM12 ADAM19 ADAMTS5 ADAMTSL4 ADCY5 ADCY6 ADCY9 ADD2 ADD3 ADNP AEBP1 AEN AFAP1 AFF1 AGAP2 AGPAT1 AGPS AHDC1 AHNAK AHRR AKAP12 AKAP13 AKAP19 AKIRIN1 AKT2 AKT3 AMBRA1 AMMECR1L ANGPTL1 ANK2 ANKIB1 ANKRD31 ANKS1A ANKS6 ANO6 ANP32A ANXA4 ANXA9 AP3B1 AP3D1 AP3S1 APBB2 APOD AQP11 ARFIP2 ARHGAP12 ARHGAP24 ARHGAP26 ARHGEF10 ARHGEF12 ARHGEF15 ARHGEF18 ARHGEF3 ARID1B ARID2 ARID4B ARID5B ARL15 ARMC2 ARRDC4 ASAP1 ASAP2 ASCC1 ASPA ATF7IP2 ATG7 ATL2 ATP10A ATP10D ATP6V0A1 ATP6V0A4 ATP6V1A ATP6V1G1 ATP8B4 ATRNL1 ATXN1 ATXN2 ATXN7 ATXN7L1 AXIN2 AXL B3GALNT1 B3GALT2 B4GALNT3 BACH2 BAIAP2L1 BANP BBS7 BCAS3 BCKDHB BCL11B BHLHE41 BICC1 BIRC5 BLOC1S1 BMPR1A BMPR2 BNIP3 BRAF BRD3 BRI3 BRSK1 BTBD18 BUB1 BZW1 C11orf87 C15orf61 C1QTNF3 C1QTNF7 C1orf159 C1orf162 C1orf21 C1orf52 C1orf54 C2orf68 CABLES1 CACNA1C CACNB2 CACNG8 CADPS CALD1 CAMK1 CAPN14 CASZ1 CBFA2T2 CBX5 CCDC57 CCL28 CD248 CD276 CD6 CD81 CDC14B CDC25B CDC42EP3 CDC42EP4 CDC6 CDH1 CDH9 CDK6 CDKL1 CDKN1C CDON CELSR3 CEP68 CEP72 CEPT1 CFAP418 CFL2 CFLAR CGNL1 CHAF1B CHCHD3 CHD6 CHD9 CHFR CHIC2 CHID1 CHMP2B CHP2 CHPT1 CHST11 CHST3 CHSY1 CIITA CLASP1 CLASP2 CLDN1 CLEC11A CLEC16A CLIP3 CLMN CLYBL CMIP CMTM6 CMYA5 CNKSR3 CNTN1 COBL COG7 COL12A1 COL23A1 COL27A1 COL28A1 COL3A1 COL4A1 COL4A2 COX6C CP CPA2 CPD CPEB2 CPEB3 CPEB4 CPNE7 CPT2 CRCP CREB3L2 CREBBP CREG1 CRIM1 CRLS1 CRTC3 CRY1 CRY2 CSMD1 CSNK1A1 CSNK1D CSNK1E CSRNP2 CSTPP1 CTBP1 CTDP1 CTNND2 CTSK CTTN CX3CL1 CXCL13 CXCL14 CYB5R3 CYBRD1 CYLD CYP27A1 CYP27C1 DAAM1 DAB2IP DACT1 DAP DCAF5 DCHS1 DCLRE1B DCN DCTN1 DCTN6 DDAH1 DDAH2 DDHD2 DDR2 DDX10 DDX17 DEF6 DENND1A DENND4C DERA DGKD DHRS3 DHRS7B DHX29 DHX30 DIAPH3 DIP2A DIP2C DIS3L DISP1 DIXDC1 DKK2 DLC1 DLG2 DNAJB6 DNAJC5 DNAL1 DNM2 DNM3 DNMBP DNMT3A DNMT3B DOCK10 DOCK9 DOK6 DORIP1 DPF3 DPYSL2 DPYSL3 DRC8 DRG2 DST DTYMK DYNC1H1 DYNC1LI2 DYNLT1 DYRK1A E2F3 EBF1 EBF3 ECE1 EDC3 EDNRB EEA1 EGFR EGLN1 EHD2 EIF4B EIF4E3 EIF4G3 ELK3 ELL2 ELOVL5 ELOVL7 ELP4 EML4 EMP2 ENTPD1 EPHB1 EPHX1 EPHX2 EPM2A EPS15 ERBB3 ERG ERGIC1 ERRFI1 ESCO2 ESRRG ETFA EXOC4 EXOC6 EXOG EXPH5 EXTL2 EYA3 FAIM FAM107A FAM110B FAM114A1 FAM117A FAM171A1 FAM43A FANCC FARP1 FASTKD2 FBLN2 FBN1 FBP1 FBRS FBRSL1 FBXO21 FBXO31 FBXO32 FCF1 FCGBP FERMT2 FEZ2 FGD4 FGD6 FGF1 FGF2 FGFBP2 FGFR2 FGGY FHOD1 FIBIN FILIP1 FLNB FLT1 FMNL2 FN1 FNBP1 FNIP1 FNIP2 FOLR1 FOXJ2 FOXK1 FOXN3 FOXO3 FOXP1 FRMD4A FRS2 FSTL1 FTO FXR1 FXR2 FXYD1 FYN FYTTD1 GAB1 GABBR1 GALK2 GARNL3 GAS2L1 GATAD2B GBE1 GCLC GCLM GCNT2 GIPC1 GK5 GLB1L3 GLI2 GLIS1 GMDS GNAS GNE GNL1 GOLGA3 GOLGA4 GORASP2 GPATCH2 GPBP1L1 GPC6 GPD2 GPNMB GREB1 GRHL1 GSN GSTA4 GULP1 GYPC HAS3 HBP1 HCLS1 HDAC2 HDAC5 HDIP1 HEBP1 HERC1 HEY2 HK1 HLA-DMB HLA-DOB HMBOX1 HMG20A HMGXB3 HOXA3 HOXA4 HOXC4 HPSE HR HRH1 HSDL1 HSPA12B HSPB1 HSPG2 HTRA1 HUS1 HYAL1 HYCC1 ICA1L ICOSLG ID3 IFFO1 IFITM3 IFNAR2 IFT140 IFT38 IGDCC4 IGF1R IGF2BP2 IGF2BP3 IGF2R IGFBP5 IGFBP7 IL6ST INTS6 INTS7 IQCE IQGAP2 IREB2 IRS1 ISLR ITCH ITFG1 ITGA1 ITGB5 ITGBL1 ITIH5 ITPR2 ITSN1 JAK1 JAK3 JAM3 JARID2 JAZF1 JDP2 JMJD1C JMY JPH1 JRK KANK2 KBTBD4 KBTBD6 KBTBD7 KCNK2 KCTD15 KCTD2 KCTD4 KDELR2 KDM2B KDM5B KIAA1217 KIF13A KIF1B KLB KLC1 KLF11 KLF3 KLF5 KLF7 KLHDC7B KLHL21 KPNA2 KRT77 KSR1 KTN1 LAMA4 LAMB4 LAMC1 LATS1 LCP1 LDLR LDLRAD3 LEP LEPR LFNG LGALS3 LGALS8 LGMN LHCGR LHFPL2 LIG3 LIG4 LIMA1 LIMCH1 LIMD1 LIPC LIPE LMNA LMO4 LMO7 LNP1 LNX1 LOC728392 LONRF2 LPAR6 LPGAT1 LPP LRBA LRCH1 LRIG1 LRIG3 LRP1 LRP5 LRRC1 LRRC17 LRRC2 LRRC20 LRRC28 LRRFIP1 LRRFIP2 LSM2 LSP1 LVRN LY6G5C LYRM1 MACF1 MAD1L1 MADD MAF MAFF MAGI1 MAK MAML2 MAN1C1 MAP1B MAP3K3 MAP3K8 MAP4 MAP4K4 MAP7 MAPK10 MAPKAP1 MAPRE3 MAST4 MBD5 MBNL2 MBP MCC MCF2L ME3 MED13L MEGF10 MEIS1 MELK MEOX1 METRNL MFHAS1 MGAT4C MGMT MICALL1 MIPEP MIS12 MITF MKLN1 MKRN2 MLF2 MLLT11 MN1 MND1 MOCS1 MON1A MPHOSPH9 MPP4 MRAP2 MRC2 MREG MRO MRPL33 MRPL35 MRPS28 MTHFR MTMR11 MTSS1 MUC20 MUC4 MUL1 MXI1 MYH10 MYH9 MYLK MYO10 MYO16 MYO1B MYO1F MYOCD N4BP1 N4BP3 NAPEPLD NAV2 NCALD NCK2 NCKAP5 NCOR2 NDRG4 NDST1 NDUFA10 NDUFAB1 NDUFB4 NEDD4L NEK6 NET1 NF1 NFIA NFIB NFIC NGLY1 NHSL1 NHSL3 NIN NINJ2 NKIRAS1 NLRP3 NOD2 NOS1 NPAS2 NPAS3 NPEPPS NPR2 NPY1R NR1D2 NR3C1 NR3C2 NRG1 NRG4 NRP1 NRXN1 NRXN3 NT5DC3 NT5E NTN4 NTNG2 NUAK1 NUBP1 NUDT22 NUDT3 NUMA1 NUMB NUP93 NUP98 OAZ1 OCLN OLAH OLFML2B OLFML3 OPCML OR7A5 ORMDL3 OSBPL5 OSBPL6 OSGEPL1 OTUD3 OTUD7B OXCT1 P4HA2 PACRG PACS2 PALS1 PANK4 PANX2 PAPSS1 PAQR6 PARD3 PARD3B PARM1 PARVA PATL1 PBRM1 PBX1 PBX3 PBXIP1 PCCA PCGF3 PDE10A PDE4DIP PDGFC PDLIM2 PDLIM5 PDZRN3 PER2 PFKFB3 PFKM PFN2 PGAP2 PGD PGGT1B PGLS PHACTR1 PHF14 PHF20 PHF21A PHYHD1 PI4KB PIAS1 PIGN PIK3CA PIK3CD PIK3CG PIK3R1 PKHD1L1 PKP4 PLA2G12A PLA2R1 PLAGL1 PLAT PLCG2 PLD1 PLEKHH3 PLEKHM3 PLIN1 PMP22 PNO1 POFUT2 POLD3 POLR1A POLR1D POU2F1 POU6F1 PPARA PPARG PPARGC1A PPL PPM1B PPP1R12A PPP1R12B PPP1R12C PPP1R14A PPP1R14B PPP1R1B PPP1R7 PPP2R3A PPP2R3C PPP3CA PRDM11 PRDM15 PRDM16 PRDX3 PRICKLE1 PRICKLE2 PRKAG2 PRKCB PRKCQ PRKD3 PRKG1 PROS1 PSD3 PSMD14 PTBP1 PTCD3 PTGFRN PTGIS PTK2 PTP4A1 PTPN9 PTPRF PTPRG PTPRJ PUF60 PUS7 PWWP2A PXK PXN QPRT QSER1 QTMAN RAB11FIP2 RAB11FIP3 RAB23 RAB30 RAD54B RAD54L2 RAI14 RALA RAP1GAP RAPGEF6 RARA RASA3 RASAL2 RASAL3 RASIP1 RASSF6 RASSF8 RB1 RBM24 RBM4B RBMS1 RBMS3 RBP7 RBPMS RBPMS2 RDH5 RFC5 RFX1 RGS12 RHBDD1 RHOB RHOQ RIN2 RIPK1 RNASEH1 RNF121 RNF150 RNF216 RNF39 ROR1 RORA RPE65 RPL9 RPRD2 RPTOR RSAD2 RUFY3 RUNX1T1 RUSC1 RWDD3 RYK S100A10 SACK1A SAR1A SASH1 SCARB1 SCARB2 SCN9A SCOC SCRG1 SDC2 SDCCAG8 SDK2 SELP SENP7 SEPHS1 SERBP1 SERGEF SERPINA12 SERPINA3 SERPINB6 SERPINF1 SERPING1 SETBP1 SH3BP5 SH3D19 SH3PXD2A SH3PXD2B SH3RF1 SHANK2 SHC2 SHCBP1 SHOC2 SHROOM3 SIK2 SIPA1L1 SKI SKIC3 SLAMF1 SLC12A7 SLC15A2 SLC15A4 SLC16A4 SLC1A2 SLC1A3 SLC22A23 SLC23A2 SLC24A3 SLC27A3 SLC29A1 SLC38A10 SLC38A9 SLC39A11 SLC39A14 SLC44A2 SLC5A5 SLC7A8 SLC9A1 SLC9D1 SLCO3A1 SLITRK6 SMARCA2 SMYD3 SND1 SNTB2 SNTG2 SNX27 SNX29 SNX9 SORBS1 SORCS2 SOX5 SOX6 SOX9 SPARC SPATS2L SPMIP5 SPOP SPRED1 SPRY1 SPRY2 SPTBN1 SRGAP1 SRP19 SRPK2 SSC5D SSH1 SSR3 ST13 ST7L STAT5A STIM1 STK10 STK39 STX8 SUB1 SUDS3 SUOX SUSD1 SVIL SWAP70 SYNC SYNE1 SYNE2 SYNJ2 SYNPO2L TACC1 TACC2 TAF12 TANC1 TAOK3 TBC1D16 TBC1D22B TBC1D9 TBCA TBCC TBCD TBCEL TBXA2R TCEA2 TCERG1L TCF12 TCF20 TCF7L1 TCF7L2 TDP1 TEK TES TET1 TFG TFIP11 TFR2 TG TGFA TGFB1I1 TGFB2 TGFB3 TGFBR2 TGFBR3 THADA THBS1 THBS3 THEM4 THSD7A TIMM50 TIMP2 TLE3 TLE4 TLN2 TMCC1 TMED10 TMEM126B TMEM181 TMEM184B TMEM198 TMEM201 TMEM212 TMEM217 TMEM45A TMEM51 TMEM79 TMEM91 TMEM92 TMEM97 TMOD3 TNFAIP8 TNFRSF19 TNIP3 TNKS TNRC6A TOM1L2 TP63 TPM4 TPRG1 TPST1 TRAF3IP2 TRAM1 TRAM2 TRAPPC9 TRIM2 TRIM26 TRIM35 TRIM62 TRIO TRPS1 TSEN2 TSFM TSKU TSPAN12 TSPAN4 TSPAN5 TSPAN8 TSPYL4 TTC22 TTC39C TTC7A TTC7B TUBA1A TUBGCP2 TUG1 TULP3 TWSG1 TXNL1 TXNL4A TXNRD1 UACA UBE2D2 UBE2E1 UBE3C UGCG UHRF1 ULK3 ULK4 UNC5CL UNC93B1 USP24 USP3 USP34 USP43 USP46 USP47 USP49 UTRN UXS1 VAC14 VARS2 VCAM1 VCAN VCL VEZF1 VGLL3 VGLL4 VIM VNN1 VPS13B VPS13D VPS52 VPS53 VRK1 VTI1A VWA3A WAC WARS2 WASF2 WDFY2 WDR27 WDR5 WDR77 WHAMM WHR1 WIZ WNK2 WSB2 WWOX WWTR1 XPO1 XPO7 XRCC5 XYLT2 YPEL2 YPEL4 YWHAQ ZBTB10 ZBTB16 ZBTB20 ZBTB4 ZBTB41 ZBTB44 ZBTB46 ZCCHC14 ZDHHC17 ZEB2 ZFAND3 ZFHX3 ZFP36L1 ZFP82 ZFPM2 ZFYVE21 ZHX2 ZMIZ1 ZMYND11 ZNF274 ZNF362 ZNF365 ZNF385A ZNF385B ZNF385D ZNF395 ZNF397 ZNF418 ZNF419 ZNF423 ZNF438 ZNF473 ZNF513 ZNF536 ZNF608 ZNF644 ZNF652 ZNF668 ZNF704 ZNF710 ZNF721 ZNF766 ZNF831 ZNHIT6 ZNRF1 ZRANB3 ZSWIM5 ZYG11B
Column: Table_1.xlsx-DMEGs-DMEGs_based_on_GSE73894_GSE107143_and_GSE30999

Genes (348): ABCC3 ABR ACVR1B AFF1 AFF3 AFG2B AHRR AIM2 ALDOA AMBRA1 APOL1 ARHGAP21 ARHGAP25 ARHGAP26 ARHGDIB ARHGEF2 ARHGEF3 ARPC1B ARRDC1 ASAP2 ATG16L2 ATG7 ATP10A ATP2B1 ATP2B4 ATP8B1 AURKA BACH2 BCR BICD2 BLOC1S2 C11orf21 C1QTNF1 C1orf21 CADM1 CALR CAMP CAPN5 CARD6 CARS2 CBX7 CCDC57 CCDC88B CCDC88C CCNY CD47 CD5 CD55 CD6 CD74 CDC14A CDC42EP1 CDH3 CDK6 CFB CGN CHCHD6 CHD1L CLCN6 CLCN7 CLIP4 CLMB CLN8 CLPB COL5A1 COL8A1 CORO1A CRELD2 CRYL1 CST7 CUX1 CXCL17 CYTH4 CYTIP D2HGDH DAB2IP DAPP1 DAXX DCBLD1 DCTPP1 DECR1 DENND2D DLG2 DNMT3A DNMT3B DOCK1 DPF1 DPYSL2 DUOX1 DUSP2 DZIP3 EDEM1 EFHD2 EIF4E ELL ERH ERP27 ETHE1 ETV6 EXOC3 EXTL3 FAM171A1 FAM171A2 FANCA FMNL2 FOXP1 GAN GATAD2B GBP3 GIPC1 GLUD1 GNA15 GNB5 GPATCH2 GPBP1 GPR153 GPR15LG GRIN2A GRK6 GSR GTF3C5 HLA-DMB HLA-E HLA-F HNRNPF HOXC4 HSD17B8 HSH2D HSPA1L IFI6 IFITM1 IGDCC4 IGF1R IL12RB1 IL1B IL1RN ITGB2 JMJD8 KCNG3 KCNJ15 KCNK5 KCNN4 KCTD5 KDM4B KIAA1549 KIF13A KLHL6 KLHL9 KMO KRT6A KRT75 KSR1 LAT LAT2 LCP1 LEMD3 LENG8 LIPH LNX1 LPAR2 LPAR3 LRRFIP1 LSP1 LY9 LYL1 LYN LYPD1 LYPD6B MAD1L1 MAEA MAFG MAML3 MAN1C1 MAP2K6 MAP3K5 MAP3K6 MAP4 MBP MCF2L ME3 MED1 MFAP2 MFHAS1 MIB2 MICAL2 MICAL3 MKRN2 MORN1 MORN3 MPZL3 MRPL24 MRPS12 MSX1 MYO1E NAP1L4 NCDN NECAB2 NFATC1 NFE2L3 NFKBIZ NLE1 NR4A3 NRXN2 NRXN3 NSMAF NUP93 OSBP2 P4HB PADI2 PAOX PARP4 PARVG PAX3 PCGF3 PDE8A PFKFB3 PFKFB4 PGS1 PHACTR1 PHAF1 PHF19 PHLDB2 PI3 PIK3CD PIK3R2 PLAC8 PLAG1 PLCB3 PLD1 PLVAP PODNL1 POLR3K PPARGC1B PPM1H PRDM11 PRDM16 PRKAG2 PSMB8 PTP4A3 PTPN22 PTPN7 PTPRC PTPRCAP PTPRG PTPRJ RAB22A RAB27A RAB3IL1 RASA3 RBP7 RCN3 RECQL5 RGS14 RNF216 RPH3AL RPTOR RTP4 RUNX2 RUNX3 RYK S100A10 S100A8 S100A9 SACS SARM1 SBNO2 SCPEP1 SECTM1 SERINC5 SGK1 SH3PXD2B SHISA3 SIGIRR SLA SLC12A7 SLC25A20 SLC44A2 SLC5A6 SLC9A1 SNX20 SORBS2 SORL1 SOX7 SPATA18 SPN SPTBN1 SRCIN1 ST14 STARD13 STAT1 STK10 SVIL TACC2 TAP1 TBCD TBX5 TGFB1 THAP4 TICAM1 TKT TMPRSS4 TNF TNFAIP8 TNFRSF1A TNFSF10 TOLLIP TOP6BL TPD52L2 TRAF3IP3 TRAF5 TREM1 TRIB1 TRIM15 TRIOBP TRMT61A TSPAN4 TTC7B TTF2 TUBA1C TUBB2B TUBGCP2 TULP4 TYMP UBA6 UBE2D1 UBE2L6 UBE2N UBTF UNKL VOPP1 VRK2 WDFY4 WDR86 WNT5A WWTR1 XDH XKR8 YAP1 YEATS2 ZAP70 ZC3H14 ZEB2 ZNF385A ZNF662 ZNF668 ZNFX1 ZSWIM1 ZSWIM7
Column: Table_1.xlsx-DMEGs-Unnamed_1

Paper: PMC8427602 (part 2 of 2)
